Paper: PMC12087295
Gene lists read by software from the paper's tables and supplementary files (Rummagene). Names were converted to human gene symbols, whatever the organism studied; row order is not kept.

Column: JCMM-29-e70567.nxml-TABLE_7-Name
Genes (10): CCND1 CCND2 CCNE1 CDK6 DICER1 DMTF1 E2F3 RPS6KA3 TAOK1 YAP1

Column: JCMM-29-e70567.nxml-TABLE_7-Name_1
Genes (10): CCND1 CCND2 CCNE1 CDK6 DICER1 E2F3 ETNK1 PISD TAOK1 YAP1

Column: JCMM-29-e70567.nxml-TABLE_7-Name_2
Genes (10): CCND1 CCND2 CCNE1 CDK6 DICER1 DMTF1 E2F3 PISD TAOK1 YAP1
